Paper: PMC5542297
Gene lists read by software from the paper's tables and supplementary files (Rummagene). Names were converted to human gene symbols, whatever the organism studied; row order is not kept.

Column: oncotarget-08-46611.nxml--Target_genes
Caption: 60 studies (12 EC, **3**)  miRs and target genes in gastrointestinal cancerPTEN, TIMP1DICER1P53, PTEN, TIMP1FBXW7PTENNF-ĸBINPP5JsFRP4, GSK3β, TLE1FOXO1AKT2NF-kBHIST1H3DFSCN1ERBB2FSCN, MMP14ZEB1EZH2Yap1FGF9DNMT3A/3B, SP1ATG12, HMGB2CDC42–PAKDNMT1, CDC42RBX1Robo1ZEB1/2TLR2EGFL7, E2F1Cyclin D1, Bcl-2P53SMOE-cadherin
Genes (17): AKT2 DICER1 ERBB2 EZH2 FBXW7 FGF9 FOXO1 FSCN1 H3C4 INPP5J NFKB1 PTEN RBX1 SMO TLR2 TP53 ZEB1
